Source: Rummagene, which extracts columns of genes from supplementary tables. Genes are given as human symbols even where the study used another organism, and not in the table's order.

Genes (8): ACTB, CDC25C, EXO1, PCNA, SCD, SREBF1, SREBF2, TP53
Column: 12967_2023_4822_MOESM6_ESM.xlsx-Sheet1-Unnamed_0

Paper: PMC10811948
